Paper: PMC6376858
Gene lists read by software from the paper's tables and supplementary files (Rummagene). Names were converted to human gene symbols, whatever the organism studied; row order is not kept.

Column: fmicb-10-00174.nxml--Days_of_fermentation
Caption: In **Table 1**  Results of pH and titratable acidity values in olive brines expressed as means and standard deviations at different time of fermentationspHF1F2F3F4F5F6F7F8ACIDITY (g LACTIC ACID 100/ml)
Genes (6): ATP5PF F2 F3 F5 F7 F8
